Gene lists read by software from the paper's tables and supplementary files (Rummagene). Names were converted to human gene symbols, whatever the organism studied; row order is not kept.

Genes (5): HSPA1B, HNRNPK, PARK7, MMP8, ACTN1
Column: JCPE-47-1304-s007.xlsx-fast_induction-Supplementary_Table_String_interactions_among_regulated_proteins_in_fast_responders_in_induction_phase
Caption: experimental phases of the model were investigated using the STRING database (Szklarczyk et al., 201**7**)  Click here for additional data file

Genes (8): FGA, FGG, CLU, ANXA5, DPP7, PRKCSH, MUC5AC, FGB
Column: JCPE-47-1304-s007.xlsx-fast_resolution-Supplementary_Table_String_interactions_among_regulated_proteins_in_fast_responders_in_resolution_phase
Caption: experimental phases of the model were investigated using the STRING database (Szklarczyk et al., 201**7**)  Click here for additional data file

Genes (8): CLU, FGA, FGB, AZGP1, TTR, IQGAP1, FGG, BPIFA1
Column: JCPE-47-1304-s007.xlsx-fast_resolution-Unnamed_1
Caption: experimental phases of the model were investigated using the STRING database (Szklarczyk et al., 201**7**)  Click here for additional data file

Genes (15): IDH1, SERPINA1, CTSL, S100A9, CRISP3, FGA, PSMA1, FGB, PRKCSH, FCN1, SERPINA6, RAD23B, HP, KLK11, GP2
Column: JCPE-47-1304-s007.xlsx-slow_induction-Supplementary_Table_String_interactions_among_regulated_proteins_in_slow_responders_in_induction_phase
Caption: experimental phases of the model were investigated using the STRING database (Szklarczyk et al., 201**7**)  Click here for additional data file

Genes (16): SERPINA1, CST2, FGB, PDIA3, FGA, THBS1, SERPINA6, S100A9, HPX, PSMA2, CTSL, CRISP3, RAP1B, HP, PIP, CEBPB
Column: JCPE-47-1304-s007.xlsx-slow_induction-Unnamed_1
Caption: experimental phases of the model were investigated using the STRING database (Szklarczyk et al., 201**7**)  Click here for additional data file

Genes (19): PPIA, HSP90AA1, APOA2, HSP90B1, ARG1, FOLR3, GLUD1, TTR, FABP5, FKBP1A, PGD, FOLR1, C4A, TARS1, ZG16B, TCN1, CTSL, LYZ, BTD
Column: JCPE-47-1304-s007.xlsx-slow_resoultion-Supplementary_Table_String_interactions_among_regulated_proteins_in_slow_responders_in_resolution_phase
Caption: experimental phases of the model were investigated using the STRING database (Szklarczyk et al., 201**7**)  Click here for additional data file

Genes (17): AFM, HSP90B1, HSPB1, TCN1, APOA2, FABP5, ATP5F1B, HBD, CTSZ, LYZ, FKBP1A, TTR, HSP90AA1, PGD, PYGB, CST4, ARG1
Column: JCPE-47-1304-s007.xlsx-slow_resoultion-Unnamed_1
Caption: experimental phases of the model were investigated using the STRING database (Szklarczyk et al., 201**7**)  Click here for additional data file

Paper: PMC7692908
